Paper: PMC13489672
Gene lists read by software from the paper's tables and supplementary files (Rummagene). Names were converted to human gene symbols, whatever the organism studied; row order is not kept.

Column: crc-25-0579_table_s3_suppst3.xlsx-Table_S3-Unnamed_5
Genes (1013): SIX3 GAD1 CA10 NPFFR2 RIMS3 XKR7 MYT1L IRS4 ESRP1 ACKR1 ST6GALNAC3 GALNT16 NEURL1 LRFN2 CCNB3 SYT10 GRHL1 MSANTD1 HTR5A NPAS4 OCA2 SRRM4 MAP3K9 DMBT1 BAIAP2L2 KIF5A PCSK2 OR1L3 KIF21B SORCS1 PLP1 HSPB3 OPRM1 SOHLH1 FBXO2 DNAH17 SNCB TRIM72 PABPC1L2B HPCAL4 TMEM151A PCP4L1 PCDH15 SLC8A2 ADAM11 IL12RB2 FRRS1L SHISAL1 COL26A1 FUT9 RBP7 MEPE UPK2 FAAH GRM7 PPP1R14A OXGR1 CHRM4 CLEC4G HPN ATP1A3 ACTL6B FABP6 GP5 PHACTR3 RGS4 ADRA2C CACNG3 RNF125 ANKRD30BL KCNJ3 TPH2 MOG ZFP57 CA8 PRIMA1 CCDC171 CDKL2 PDE2A RADX GRIN3A SRRM3 NEFM SYT9 GJB1 TMEM233 RELN CREG2 CADM3 CTNNA3 NRGN OPALIN USP43 CNTN2 ELAVL4 CYGB FA2H NOS1 OR2L13 PLD1 MGAT4C GRM2 TCEAL6 PACSIN1 HCN1 GRIP1 SOWAHB SCUBE1 KLK6 SYN1 RNF175 GLS2 RGS7 PDK4 DRP2 DUSP26 PWWP3B MACROD2 SYNGR3 KCNS1 CLGN ADRB3 GAD2 ADRA2B RIMS1 LYPD6B DBH NRIP3 SLCO1A2 CXXC4 ANTXRL NRG1 CRTAC1 SLC8A3 GNG8 GNG13 CYS1 SLIT2 RTN4RL1 SLC24A2 NRXN3 MC4R MCHR2 TMEM125 KIF12 MTUS2 PTPRT LMTK1 BEST1 PTPRH SYT4 VAX1 GABRG1 BCAS1 MAGEE1 TRPV3 GPIHBP1 PDZRN4 FCHO1 SLC22A9 NPTX1 KCNQ5 BHLHE22 TRIM67 SNAP25 NUDT10 GRM4 LRRC39 CRHR2 CORT PNOC PPFIA2 OR2L2 PCSK6 CBLN1 GLB1L3 OVOL2 SULT1C2 ZNF804A NETO1 RASAL1 ATP8A2 SCN5A HOXD1 PTPN5 STXBP5L RNF128 GPR26 PKIA CABP1 NPY5R AFF2 KCNG3 ZNF488 EPB41L3 PSG6 RASGEF1B SLC7A14 GPR101 PRKCB GPR83 ERICH5 PGAP4 UBL4B ALX3 KCNK1 NOL4 VSTM2A DOC2A METTL24 SDK2 HTR4 ACVR1C SRCIN1 SYN2 CACNA1A KLK10 EFHD1 KEL GLT1D1 TRPV6 KCNJ1 STAR MOBP TNK1 CKMT1A SPMIP5 ADAD2 XKR4 FGF12 TMEM196 TCERG1L PRSS3 C1orf115 CARTPT RTP1 DNM1 KCNA5 ERC2 SULT4A1 RBP4 TF PLPPR1 KCNT1 SMPX DLG2 BEND4 KCNJ12 LY6D PTPN20 CAMK2B CNNM1 RTN4R AMER3 CFC1B CPA1 PPP1R17 SH3GL2 TSPEAR MAG OPCML GRM1 KCTD16 NHLH2 CPLX1 ARHGAP44 GDF6 SLC17A6 SBSPON PCBP3 UNC79 MYADML2 VWCE ARFGEF3 SGCD LIPE TMEM63C FBLL1 SH3GL3 CARNS1 CYP4Z1 SNAP91 PLPPR3 EMX1 TMEM273 RUNDC3A SEC14L5 CACNA2D2 GPR21 RASGEF1C NPY1R CAPN13 HFM1 SLC45A3 PCLO STXBP6 S1PR5 CPM SUSD4 TCEAL5 CRHR1 PNMA3 UNC13C GPR62 TTC9B CALY LRP2 SYNDIG1L NAT16 GABRA2 NAALAD2 TLL2 NKX6-2 CD24 CYP17A1 CHRM2 SLC25A41 CHRDL1 CACNA2D3 CYP1A1 GABRA1 CBLN2 SSTR3 VSNL1 PPP2R2C DRD5 PYDC1 HRH3 STX1B ELAVL2 HTR1A ATP8A1 GABRD GALNT9 KCNA3 WNT10B C1QL3 KIRREL2 FGF13 FAM153A EPN3 BCL11B BICDL1 SLC6A7 COL4A3 GJD2 NAV3 OR7A5 CYP26B1 NAP1L2 CNTNAP2 RAB11FIP4 SSTR2 PRR18 NEUROD6 RTN1 SLC38A8 PAK3 DOCK5 MPO KCNK2 HTR2A GDAP1L1 KCNJ5 CAMK1G NPBWR2 PRDM8 PRLHR RAPGEF5 DOC2B ZSWIM2 BEX5 C12orf71 CCDC177 TRPM6 TMEM61 SHISA7 GALNTL6 DSCAML1 FXYD4 CPLX3 RS1 LMAN1L MTURN HTR6 SMIM43 SUSD5 RASL10A PSD SORBS2 CDH13 COL4A4 ADAMTS17 KCNK12 ZNF469 ELFN2 RASGRF2 MRAP2 RBBP8NL CHRNA2 AMER2 ARPP21 NPY SSTR1 DNAH10 MISP VWA5B2 GRIN2A SLITRK1 CNTN1 TUBA8 SCN2B BIRC7 TMEFF2 TAFA1 BSPRY KCNS2 CDK18 PTER CHRM1 CNTNAP5 GDA SEMA6B C22orf31 SGK2 TMEM130 SERTM1 GREM1 PLCH2 GRM3 CADPS NWD2 TMEM139 DRD1 RSPO3 GPR61 DDN GAL3ST1 GABRB3 NALF2 ADRA1B KLHL1 ANO3 DNAJB7 RAP1GAP2 AMPH SLITRK6 HHIP SLC22A15 ANO4 GABRA3 KCNA1 GPR52 GALNTL5 SLC12A5 ATP2B3 WIF1 HHATL BSN LAMP5 CNTNAP4 NXPH2 NRSN1 CARMIL2 VSTM2L TAC3 ABCG4 TAGLN3 SYT5 SCN3B MAS1 SHANK1 EPHB6 SFTPD RAI2 DNM3 ADCY5 ANKRD34C RTBDN FHOD3 NGEF NALF1 CDK5R1 KCTD8 PRB2 SERPINI1 PVALB LACC1 RALYL KCNK9 PRKCG APOD CDH18 MDGA2 PLEKHH1 GRIK2 SST FHIT PLA2G7 HPCA BEX2 HS3ST2 ANKRD30B PEG3 UGT8 MAL2 PCDH7 CELF4 KCNIP2 GLRA3 DHCR24 DHDH GPR6 LRFN5 EPHA8 NIPAL1 DLGAP3 VIP LINGO2 ST18 NINJ2 PAIP2B IPCEF1 SYNJ2 KCTD4 CALB2 SV2C CHGB ELAPOR2 TSPAN8 SYT1 SPTBN2 TMEM144 TMEM151B DACH1 PAK6 SLC35F3 ZC3H12B KCNC2 SYT13 CCDC85A GABRB2 MPPED1 CAMSAP3 PRKCZ SNORC PDIA2 TACR3 DMTN ICAM5 CAMKV PPP1R16B HTR1E LRP1B CCSER1 ADGRG2 CDH19 CHRNB3 NPM2 TYRP1 AJAP1 SLC38A1 MEGF6 TINCR PRCD SRL P2RX2 PPP4R4 KCNA4 IL11RA GLP2R TBR1 LONRF2 CES4A ST8SIA3 C11orf87 TCEAL2 NOS1AP RESP18 VIPR1 PAK5 ASXL3 JAKMIP3 SYN3 GPR22 ASB4 STAG3 PLCL1 NOG RHCG CEP170B DRC5 CRYM PTH2R NEFL CELF5 IQSEC3 CA7 C4orf50 GFOD1 CRHBP PROKR2 LCN15 PDYN KCNJ4 CALN1 TMEM215 TRHDE CHRNA4 FAM131C MCF2 DACH2 ATP4A SYT2 NEUROD2 GALNT17 TNNT2 CPNE6 SYT7 C14orf132 LRRC7 CCNA1 MAL IL1RAPL1 CASKIN1 FOLH1 RFLNA CNTN4 ZFR2 INPP5J EGR4 PAQR6 EPHA10 SEC16B FADS6 GRM5 PTGDS CNTF SV2B VSTM5 FSTL4 HTR3B GNAL CDHR2 CDH12 TRIM17 CD22 PGBDF SORCS3 KCNK3 LHX6 ZDHHC11 GRIN2B HCN2 PRKAR2B NPFFR1 RASGEF1A TP53TG5 SLC27A2 SLC7A3 ATP2C2 KCNJ9 CAMK4 GIPR FFAR1 BOK F7 SLC6A17 CBFA2T3 GABRB1 CYP4A11 RYR2 AK5 SLC1A6 DGKE HTR2C S100A1 BASP1 HIPK4 PLCB4 RGS7BP KCNH5 CELF3 KIRREL3 CCKBR MPP7 LRRTM4 CCL28 ALOXE3 PHYHIP MATK FAM133A VSTM2B SLC26A9 ACP7 GABRG3 CACNG2 UBE2QL1 NGB FBXL16 PNLDC1 PNPLA5 TAFA4 INA GABRA5 OPRK1 SYCE1 TMC2 HOOK1 GNAI1 BMP3 HS3ST5 CACNA1E SHTN1 GABRA4 TPPP CNKSR2 FABP3 TTC16 TDRD9 CNGB1 CABYR ANKRD55 PITPNM3 OPN4 REPS2 RXFP1 C2CD4C ADAMTS8 NSG1 KSR2 TMEM278 GNG3 PEX5L PTPRD NELL2 EPHA6 NMU RASD2 PRKCQ SMPD3 RAB3C RTN4RL2 CPAMD8 NEFH C1QL2 SYNDIG1 ZNF423 OTOF GRP RBFOX1 EIF4E1B STMN2 JPH4 SCRT1 PHACTR1 CCBE1 KLK7 AGBL4 SOWAHA HS6ST3 AGAP2 CALHM1 ZNF518B ATOH7 MMP17 SCN1A FHIP1A GREM2 SPTB RIMBP2 GABBR2 DCAF12L2 LHFPL5 ATP1B1 GABRG2 RASGRF1 CHD5 ENPP2 PDE1B LY6H FAM163B STMN4 RHOV DYNC1I1 DOK6 NYAP2 RBM11 CRYGN GABRA6 CLEC2L SLC6A15 ABHD12B SPATA31C1 CACNA1H SLC7A2 KLHL35 KLHL32 ADARB2 RTP5 PCDH11X SNCA LGR5 BTBD16 NECAB2 KCNT2 OLFM3 SH2D5 RAB3A SYNPR CREB3L3 ANK1 SAMD12 VGF CNTN3 OBSCN PIP5K1B SPOCK3 WNK2 L1CAM KIAA1755 VWA7 TAC1 PKD2L1 SYP SSTR4 RIPPLY2 GJB5 YPEL4 ISLR2 JPH3 WSCD2 NPAS1 PRRT4 SH3TC2 ACTA1 ERMN KANK4 ATCAY CUX2 SLITRK4 SLC17A7 DNAJC5G UNC5D PDE11A CYB5R2 DLEU7 RIT2 C1QTNF4 ESYT3 SEZ6L2 HS3ST4 SVOP CACNA1C STYK1 PTGER3 ZNF536 KLHL31 VAT1L SLC7A4 CTXN3 CNDP1 PABPC1L2A DNAJC6 KCNH8 KCNV1 CYP4X1 CPNE7 ZNF215 GPR150 CSMD3 MCF2L2 GLP1R DMRT2 COLQ CLDN11 TENM2 GFRA1 MGAT5B TMEM132E NUDT7 EPB41L4B SLC30A3 FRMPD4 CHGA SLC32A1 BEX1 KLK5 FXYD7 MYT1 NKAIN2 EDIL3 GPR149 SYT14 PTPRR GFRA4 INSM2 DLGAP2 NRG3 ANK3 PNMA6A SHANK2 NEGR1 GRIN1 TMEM35A MBP APLP1 MAP7D2 NDST3 NELL1 SMIM10L2A MYRF NKAIN1 RIMS2 SIAH3 CDH8 TMEM132D CCK GOLGA7B GPRIN2 B3GNT4 SGSM1 RPRML PLPP2 GDF10 B4GALT6 CACNA1B HECW1 CAMK2A RBFOX3 CIDEA PLCXD2 SHISA2 PTPRN ADAP1 SLC26A8 CACNA1I JAKMIP1 SEMA3D PCSK1N ABCC12 HCRTR2 PRMT8 LGI3 BARX2 FCER2 NALCN PDZD7 CPLX2 NINL ARHGDIG FNDC9 ZCCHC12 SLC9A2 TSPAN19 CLCA4 OTOA LDB3 ATRNL1 KCNB2 CPNE9 SDR16C5 TRPC5 CES5A DAB1 KIF19 GJC2 OTUD7A C10orf90 LRRTM1 DPP10 CAMKK1 ANKS1B PLIN4 ASPHD1 NMNAT2 HHIPL1 PRDM16 SNCG BMP6 HTR3A SPHKAP SLC5A11 COBL FGF9 KRT31 HAPLN2 CDH9 GPR63 PNMA5 LRTM2 SOX10 UTS2R KHDRBS2 PLCXD3 OR14I1 SLC4A10 CAPN3 CKMT1B FRMD5 SLITRK5 KCNH3 SYT16 SLC16A8 EPCAM CDH22 TAFA2 FSTL5 ADAMTS16 SPAG6 NSG2 CHAD FLRT2

Column: crc-25-0579_table_s3_suppst3.xlsx-Table_S3-Unnamed_8
Genes (360): EXPH5 DNAH7 TEX26 NME9 APOBEC4 LHFPL1 SLC14A1 VWA5B1 PPP1R36 CRB2 STOML3 ENPP4 DNAI7 GLIS3 PI16 CCDC89 DNAI4 FBP2 CFAP53 PTPN3 CLEC3B ZMYND12 DYDC2 DRC3 CPXCR1 LRRIQ1 GPR88 SPATA17 NUP62CL ENTREP1 WDR38 DRC2 RLN2 VWA3B SH2D6 CFAP300 ITGB4 MORN5 AK8 MEIG1 DNAI2 DNAH2 DRC1 CCDC33 LRRC10B CDH23 ADH7 DNAH6 PLCH1 SNTN EFHC2 FOLR1 AK7 RSPH10B2 MYBPC1 SCN4B ECM2 CCDC81 DRC7 CYP39A1 KPNA7 FAM180B DNAJB13 MAPK15 S1PR3 DRC12 PPIL6 TLCD4 CCDC39 RIIAD1 FAM167A DNAH3 AMBP CIMIP2B CFAP43 SLC47A2 WDR93 ALDH3A1 C1orf141 PCARE ABCC9 CFAP70 RANBP3L DTHD1 HKDC1 C2orf15 LRRC46 RERG ANKRD53 CFAP221 PLAAT5 JHY DAO CEP126 SCUBE2 OTOL1 TUBA4B PLCZ1 PPP1R1B DCDC2 DNAAF3 DLEC1 ZNF474 SPMIP6 GFAP POU2AF3 SPAG8 DNAH5 DYNLRB2 UGT2B4 CIBAR2 XG CAPN8 AKAP14 NWD1 SPATA4 CDO1 DNAAF19 HOGA1 LIX1 FHAD1 NR1H4 CFAP65 BMPR1B RIBC1 TAAR5 ZMYND10 PRELP LGI1 TMEM74 WDR49 CFAP69 PLAAT2 NEBL APOH BCO1 NLRP14 HYDIN RDH12 UTS2B F5 ANKRD7 TOGARAM2 AGR3 ABCA5 LCA5L MYOZ1 ZBBX MAOB MYCBPAP TMPRSS7 HORMAD2 BCO2 BEST4 CATIP SLC39A12 MUSK SPAG1 ROPN1 SLC13A5 VWA3A SPAG17 CFAP52 CFAP157 CIMAP3 MAP3K19 FBXO15 KLHDC9 UROC1 TGM7 DNAI1 ROPN1B ADIG CCDC190 FOXJ1 SPEF1 OTOS GHRHR C8orf34 DNAAF6 RNF43 PACRG ANKEF1 FAM86B2 MORN3 PNMT CFAP90 HMGCS2 MGST1 RSPH1 CCDC146 CFAP91 TEKT1 EPCIP CXorf58 MRO RSPH4A SH3BGR FAM81B C7orf57 GALNT15 PCP4 DYNLT5 CLTRN ANKUB1 TTC23L FBXL2 USP29 DYDC1 DNAAF8 PHEX NNAT DNAAF1 TMEM190 LRRC31 C10orf105 SCGB1D2 CIMIP6 CFAP276 CFAP61 GRHL3 SLCO1C1 CFAP45 EDDM3A CELA1 DNAH11 DCDC1 STOX1 GJA1 CFAP77 AGBL2 ZC2HC1C LRRIQ3 HOATZ NXNL2 MMEL1 CCDC40 ENPP5 DNAI3 GAS2L2 CFAP57 MYH15 DNAAF11 SERPINI2 HHLA2 CDS1 MYLK3 PRAMEF12 CCDC198 GMPR FSIP1 OR52E2 CCDC74B CER1 CATSPERD CFAP299 S100A14 CFAP100 ZNF214 CAPSL MDH1B EFCAB6 TMEM232 CFAP96 TPPP3 IL5RA NME5 SLC9C2 CFAP74 AXDND1 SHBG LMNTD1 CHST6 PLEKHA7 SPEF2 KIF6 AMOT DRC11 LRP2BP HSPB8 MRAP CFAP107 ANKRD45 B3GALT5 CFAP47 CFAP126 C16orf89 IL33 ARMC3 C6orf118 NEK5 CDHR4 SLC28A3 CCDC160 PIRT NEURL3 DNAH9 DNAH12 CAPS CFAP144 GDPD2 PEBP4 CABCOCO1 TEKT4 IL13RA2 FBXL13 SCGB2A1 KCNG1 SPATA6L CFAP58 FERD3L ODAD4 ODAD2 CDNF ADCY2 CFAP54 C12orf42 LRRC2 MEGF10 HDC GRAMD2A EFCAB10 CATSPERE TGM5 LRRC71 SPATS1 MAK TMEM163 TTC29 FBXO27 CFAP141 IGSF5 CFAP73 SVOPL LRGUK PRR29 CFAP206 RGN CFAP92 GYG2 CLU RSPH9 CFAP161 FAM216B KNCN IQUB FANK1 PPP1R42 ROPN1L C11orf86 A2ML1 CIMIP5 TMIE SLC12A1 AMDHD1 ADGB C11orf65 GALNT3 MPL LYZL4

Column: crc-25-0579_table_s4_suppst4.xlsx-Table_S4-Unnamed_2
Genes (49): BMAL1 CTNND1 PPARGC1A TYK2 VAV3 STXBP3 DENND2A ACSL3 EFCAB14 SPRY2 LHFPL6 RBCK1 ABLIM1 PLCE1 RASGRP1 ZNF45 ACSBG1 SLC20A2 DTNA PLCG1 GATM UPF1 PNPLA6 ZFHX4 CST3 SOX9 TJP1 FGFR3 DGLUCY USP8 ELOVL2 MEOX2 PAX6 GRIK1 EYA2 SLC4A4 ZHX3 MLC1 PTPRA PHKB CDH4 SALL1 SLC3A2 MYO5C NCOA1 POLRMT BCKDHB NPEPL1 BBS1
